Paper: PMC9755594
Gene lists read by software from the paper's tables and supplementary files (Rummagene). Names were converted to human gene symbols, whatever the organism studied; row order is not kept.

Column: Table1.XLS-Table_S2-PPI-node1
Caption: Click here for additional data file
Genes (56): ACAN, ADM, ADORA1, AEBP1, AKR1B1, ANKH, B3GNT7, BATF, BMP6, BST2, BTG2, CFD, CHI3L1, CHST6, CILP2, COL2A1, COL3A1, COL4A1, COL8A2, COL9A2, COL9A3, COMP, CXCL1, CXCL2, CYBRD1, DPT, DUOX1, F7, FABP3, FKBP2, FOS, FOXF1, FOXO1, GLUL, GPX3, HLA-DRB1, HLA-DRB5, HMOX1, ICAM3, IFNLR1, IL6, ITGAM, ITPKA, KCNMB4, KLF4, KRT7, MGP, MMP28, NTRK2, PAX1, PLPP1, PRKCZ, PRRX2, RGS2, RNASE2, SOCS3

Column: Table1.XLS-Table_S2-PPI-node2
Caption: Click here for additional data file
Genes (55): B3GNT7, BMP6, CA1, CFD, CHST6, COL2A1, COL3A1, COL4A1, COL8A2, COL9A2, COL9A3, COMP, CSRNP1, CXCL2, DPT, EDAR, FCN2, FOS, FOXO1, GALM, GPX3, HLA-DRB5, HMOX1, HPN, IL6, ITGAM, KLF4, KRT7, KRT86, LOXL2, MAFB, MGP, MYL3, NR1H3, NTRK2, ODC1, PAX1, PLCB4, PLCH2, PLPP6, RGS2, RIN3, RNASE2, S1PR1, SERPING1, SESN3, SOCS3, SOX5, STC2, THBS4, TIMP4, TLR2, UCHL1, XCR1, ZFP36

Column: Table1.XLS-Table_S3_ceRNA_axes-mRNA
Caption: Click here for additional data file
Genes (16): ANKH, BTG2, COL9A2, DCAF15, FHL1, FOS, GLUL, GTF2IRD2, HEYL, HMOX1, MAFB, MTUS1, NR1H3, SOCS3, ZFP36, ZNF853

Column: Table1.XLS-Table_S3_ceRNA_axes-mRNA_1
Caption: Click here for additional data file
Genes (20): CYFIP2, CYP26B1, DCAF15, EDAR, FHL1, FOS, FOXF1, GALM, IBA57, IFNLR1, KCNMB4, LRRC4B, NR1H3, PRKCZ, S1PR1, SCARA3, SERTAD1, SOCS3, UNC5C, ZFP36

Column: Table1.XLS-Table_S4_Single_cell_mark_gene-Unnamed_0
Caption: Click here for additional data file
Genes (89): ADIRF, APOD, ARF6, BHLHE40, BZW1, C11orf96, CA9, CAPS, CAVIN1, CCN1, CCN2, CCND1, CD44, CD55, CD9, CHI3L2, CITED2, CLEC3A, COL2A1, COMP, CP, CRTAP, CTHRC1, CTSL, CXXC5, DDIT3, DDIT4L, DNER, ENO2, ERO1A, FRZB, GAS6, GOLT1B, GSTO1, HILPDA, HMGA1, ID1, ID3, ID4, IFRD1, IGFBP3, ISG20, ISLR, ITM2A, ITM2C, LRP1, MT-ND1, MT-ND2, MT-ND3, NAMPT, NDRG1, NFIA, NRP2, NT5E, PAX1, PLA2G2A, PLAC9, PLAUR, PMP22, PPIC, PPP1R15A, PPP3CA, PRG4, PTGS2, PTMS, RABGGTB, RHOBTB3, RNF145, S100A2, SERPINA5, SLC14A1, SLC25A37, SMOX, SPARC, SPP1, SPTSSB, STK17A, TCF4, TGFBI, THY1, TIMP3, TM4SF1, TNFRSF12A, UPP1, VEGFA, WTAP, ZBTB20, ZFP36L2, ZNF593

Column: Table1.XLS-Table_S4_Single_cell_mark_gene-Genenames
Caption: Click here for additional data file
Genes (88): ADIRF, APOD, ARF6, BHLHE40, BZW1, C11orf96, CA9, CAPS, CAVIN1, CCN1, CCN2, CCND1, CD44, CD55, CD9, CHI3L2, CITED2, CLEC3A, COL2A1, COMP, CP, CRTAP, CTHRC1, CTSL, CXXC5, DDIT3, DDIT4L, DNER, ENO2, ERO1A, FRZB, GAS6, GOLT1B, GSTO1, HILPDA, HMGA1, ID1, ID3, ID4, IFRD1, IGFBP3, ISG20, ISLR, ITM2A, ITM2C, MT-ND1, MT-ND2, MT-ND3, NAMPT, NDRG1, NFIA, NRP2, NT5E, PAX1, PLA2G2A, PLAC9, PLAUR, PMP22, PPIC, PPP1R15A, PPP3CA, PRG4, PTGS2, PTMS, RABGGTB, RHOBTB3, RNF145, S100A2, SERPINA5, SLC14A1, SLC25A37, SMOX, SPARC, SPP1, SPTSSB, STK17A, TCF4, TGFBI, THY1, TIMP3, TM4SF1, TNFRSF12A, UPP1, VEGFA, WTAP, ZBTB20, ZFP36L2, ZNF593

Column: Table1.XLS-Table_S4_Single_cell_mark_gene-Genenames_1; Table1.XLS-Table_S4_Single_cell_mark_gene-gene
Caption: Click here for additional data file
Genes (5): COL2A1, COMP, PAX1, SERPINA5, ZFP36L2
